Paper: PMC12498101
Source: Rummagene, which extracts columns of genes from supplementary tables. Genes are given as human symbols even where the study used another organism, and not in the table's order.

Column: cd-24-1904_supplementary_tables_s1-s12_suppst1.xlsx-S7-Supplementary_Table_7_Human_tissue_RNA-seq_differential_analysis_for_SPOPmut_vs_SPOPwt_AA_vs_AG_and_AG_vs_GG_clone_data_DEG_set
Genes (1319): ABAT ABCA13 ABCA2 ABCA5 ABCB8 ABCC3 ABCC9 ABCF2 ABLIM1 ABLIM2 ABTB1 ABTB2 ACAP3 ACAT2 ACHE ACKR3 ACOD1 ACOX2 ACP7 ACSL1 ACSL3 ACTL8 ADAM10 ADAM11 ADAMTS5 ADAMTS8 ADAMTSL2 ADCY1 ADD2 ADGRE2 ADGRG2 ADGRL2 ADGRV1 ADM ADRM1 AEN AFF3 AFG3L2 AGPAT5 AGR2 AIF1L AIFM2 AIG1 AKR1B10 AKR1C1 AKR1C2 AKR1E2 AKT3 ALDH1A2 ALDH3A1 ALDH6A1 ALDOC ALG10B ALOXE3 AMN1 ANGPT1 ANGPTL2 ANGPTL4 ANKRD36C ANKRD44 ANO1 ANTXR1 ANXA1 ANXA10 ANXA3 AP3B2 APLF APOBEC3C APOBEC3G APOD APOL2 APP APPL1 AQP3 AR ARB2A ARC ARHGAP22 ARHGAP26 ARHGAP45 ARHGEF3 ARL6IP5 ARL9 ARMCX4 ARMH4 ARPC3 ARRDC3 ASB18 ASPHD2 ATAD3A ATAD3B ATF3 ATF5 ATG101 ATL1 ATOH8 ATP10A ATP11B ATP13A3 ATP1A1 ATP2A3 ATP2B4 ATP4A ATP5F1B ATP7A ATP8A1 ATP9A ATXN1 ATXN7 AURKAIP1 AXIN2 B3GALNT1 B3GALT5 B4GALNT1 B4GALT6 BAIAP2 BANP BBOF1 BCAS3 BCL6 BCL7A BCOR BCR BCS1L BEX4 BEX5 BGN BIK BNIP3L BOP1 BTG2 C11orf96 C1QL3 C1QTNF1 C1R C1orf116 C1orf21 C1orf35 C1orf54 C2orf72 C3orf70 C5AR2 C6orf132 C8orf33 CA12 CA4 CAB39 CABP7 CACNA2D3 CACNG6 CACNG7 CAD CADM2 CADPS2 CALB1 CALB2 CALCRL CALD1 CAMK2A CAMK2G CAMK2N1 CAPG CAPN12 CAPN8 CARD6 CASD1 CASR CAV1 CAV2 CAVIN2 CBLN2 CC2D1B CCBE1 CCDC122 CCDC146 CCDC148 CCDC50 CCDC80 CCL28 CCNG2 CD109 CD164 CD2AP CD300C CD55 CD70 CD9 CDC20 CDCA3 CDCA7L CDH12 CDK2 CDK20 CDK2AP1 CDK4 CDK5R1 CDKN1A CEBPA CEBPB CEBPD CENPC CENPO CEP76 CFDP1 CGNL1 CHAC1 CHCHD7 CHD7 CHMP2B CHN2 CHPF CIDEC CILP CITED1 CKB CKMT1B CLCN7 CLDN3 CLDND1 CLIC3 CLXN CMKLR2 CMTM7 CNN1 CNN3 CNTN5 CNTNAP2 COBL COBLL1 COL12A1 COL17A1 COL21A1 COL2A1 COL3A1 COL4A1 COL4A2 COL6A1 COL8A2 COMTD1 COPRS COXFA4L3 CPA4 CPD CPEB1 CPLANE1 CPTP CREBRF CRELD1 CRIP2 CRISPLD1 CRISPLD2 CRYAB CSF2 CSPG5 CSRP2 CTCFL CTDSPL2 CTNNA2 CTNND2 CTSB CTSF CTSW CTSZ CXADR CXCL12 CXCR4 CXXC4 CYB5R1 CYBRD1 CYC1 CYFIP2 CYP1B1 CYP20A1 CYP27B1 CYP4B1 CYREN DACH1 DACH2 DBI DCBLD1 DCN DDHD2 DDIT4 DDN DDO DDR1 DDX39A DDX54 DENND1B DENND2B DEPP1 DEPTOR DHCR24 DHCR7 DHX37 DHX40 DIO2 DIO3 DLC1 DLL1 DLL4 DLX2 DMBT1 DMD DNAH11 DNAH5 DNAJB9 DNAJC21 DNM3 DPEP1 DPY19L2 DPYSL3 DRAM1 DRC12 DSC2 DSC3 DSE DSP DTX4 DUOX1 DUS3L DUSP1 DUSP23 DYNLT3 DYRK3 EDA EDN1 EDN2 EDNRA EEIG2 EFNB1 EFNB2 EGR1 EIF4A2 EIF6 ELK1 ELMO1 ELMOD2 ELOVL2 ELOVL7 EMB EMG1 EMILIN2 EML5 EN2 ENOX1 EOGT EPAS1 EPB41L3 EPB41L4B EPGN EPHA10 EPHA4 EPHA5 EPHA7 EPHB2 EPHX1 EPSTI1 ERCC1 ERFE ERRFI1 ERVH48-1 ESPL1 ESRRG ESYT1 ESYT3 ETNK2 EXOSC4 EXPH5 EXT1 F12 F3 FABP3 FABP6 FADS1 FADS2 FAM107A FAM110B FAM110C FAM114A1 FAM117A FAM13C FAM181B FAM20A FAM20C FAM241B FAM8A1 FAR2 FBLN7 FBN1 FBXL16 FBXL17 FBXL20 FBXL7 FBXO2 FBXO21 FCGR2A FCGR2B FCMR FEZ2 FEZF1 FFAR4 FGD4 FGFBP1 FGFR1 FHDC1 FIBCD1 FKBP14 FKBP4 FKBP5 FLI1 FLRT3 FLT1 FLVCR2 FMNL1 FNDC3B FNDC5 FOS FOXL1 FOXO4 FPGT-TNNI3K FRAS1 FRK FRMD3 FRMD4A FRMD4B FTCDNL1 FYN FZD8 G0S2 G6PC1 GABRB3 GABRG2 GADD45A GALNT1 GALNT10 GALNT12 GALNT7 GARIN5A GASK1B GATA3 GATA6 GBX2 GDPD5 GEMIN4 GFPT2 GFUS GHR GIMAP2 GIMAP6 GJA3 GJB3 GKN2 GLA GLI3 GLIPR1 GLIS3 GMFG GNA13 GNA14 GNAO1 GNAZ GOLGA8N GOLGA8O GOLM2 GOLPH3 GPC6 GPER1 GPIHBP1 GPR153 GPR160 GPRC5C GPX3 GRAMD1C GRAMD2A GREB1 GRHL1 GRID2 GRID2IP GRIK2 GRPR H2BC4 H4C8 HBE1 HCAR1 HCN2 HECW1 HELZ2 HENMT1 HERC3 HERC6 HERPUD1 HES4 HGH1 HHEX HID1 HLF HLTF HMGCLL1 HMOX1 HOPX HOXC12 HOXC13 HP HPGD HPSE HR HRK HS3ST3B1 HS6ST3 HSD11B2 HSD17B13 HSPB1 HSPB8 HSPG2 HTR2B HTRA1 ID1 ID3 IDH1 IFI27 IFI35 IFI44 IFI6 IFIH1 IFIT1 IFIT2 IFIT3 IFITM3 IFT140 IFT80 IGF1 IGF1R IGF2BP1 IGFBP1 IGFBP4 IGFBP5 IGFBP6 IGFL1 IGSF10 IKBKE IL1B IL24 IL33 IL6 IMPA2 IMPDH1 INPP4B INSIG1 IQANK1 IRF7 IRS2 ISG15 ISM2 ITGA5 ITGB2 ITGB3 ITGB5 ITIH3 ITM2B ITPKA ITPR1 ITPRIP JADE2 JCAD JOSD2 JRK KAT2B KBTBD3 KCND2 KCNE3 KCNG1 KCNG3 KCNH2 KCNJ12 KCNJ2 KCNJ3 KCNN4 KCTD16 KDF1 KHK KIAA0319 KIF26A KIF26B KLF12 KLF15 KLF4 KLF7 KLHL21 KLHL24 KLHL28 KLHL29 KREMEN1 KRT18 KRT20 KRT5 KRT6A KRT75 KRT79 KRT8 KRTAP3-1 KYNU L3MBTL4 LAD1 LAMC2 LARGE1 LARGE2 LARP6 LCN2 LCP1 LDB3 LDLRAD4 LEPR LGR5 LIG3 LIMCH1 LIN7A LIN7C LINGO2 LMBRD1 LMBRD2 LMO2 LMTK1 LOC124903372 LOC124904411 LONRF2 LOX LPAR5 LPP LRATD2 LRIG1 LRMDA LRRC20 LRRC63 LTBP2 LUM LUZP2 LY6K LYN LYVE1 MAB21L3 MAGEA3 MAGEA6 MAGED2 MANEA MAOA MAP7 MAP7D2 MAPKAPK2 MARCHF4 MARCHF6 MARCKS MCMDC2 MCOLN3 MCRS1 MEGF9 MELTF METTL1 METTL13 MFSD2A MGAT4A MGAT5 MIB1 MICAL2 MIP MIPOL1 MITF MKRN3 MLKL MMAB MME MMP15 MMP17 MOGAT2 MOSPD2 MOXD1 MRM3 MRPL41 MRPL55 MRPS33 MSI2 MSMO1 MSMP MT1F MT1M MT1X MT2A MTERF4 MUC12 MUC15 MUC3A MUC5B MVK MX1 MX2 MXI1 MYL4 MYL6 MYO10 MYO15B MYO1D MYO6 MYOT MYPN N4BP2L1 NAALADL2 NAB1 NCAM2 NDC80 NDFIP1 NDRG2 NDST3 NDUFB2 NECAB1 NEDD4 NEFL NEK5 NETO1 NFATC2 NFE2L1 NFKBIA NGF NIBAN2 NICOL1 NIM1K NIPBL NIPSNAP3A NLGN1 NLGN4X NMI NNMT NOBOX NOC4L NOL4 NOL6 NOP2 NOS2 NPNT NPR3 NPTN NPTX1 NPY2R NR1D2 NRG4 NRK NRXN1 NRXN3 NSDHL NT5DC3 NT5E NUPR1 NXPH3 NYNRIN OAS1 OAS2 OAS3 OASL OLAH OLFML3 OPLAH OR51B4 OR51B5 OR8G3 ORAI1 ORM2 OSBPL10 OSBPL1A OSCAR OSGIN1 OTULINL OXTR P2RY1 P3H2 P4HA3 PACSIN1 PADI1 PAK3 PANX2 PAQR5 PARD3B PARM1 PARP10 PARP8 PARP9 PAX6 PCBD1 PCDH15 PCDH17 PCDH19 PCDH7 PCDH9 PCDHA4 PCDHB11 PCDHB12 PCDHB14 PCDHB3 PCDHGA5 PCDHGB2 PCMTD1 PCSK1N PCYT2 PDE10A PDE1A PDE5A PDE6A PDE9A PDF PDGFB PDGFRA PDK3 PDLIM4 PDLIM7 PDZD2 PDZD8 PER3 PGAM5 PGAP1 PGGT1B PGM2L1 PHLDA3 PI3 PIANP PID1 PIK3C2B PIR PITPNM3 PITX1 PJA2 PKIB PKP3 PLA2G4A PLA2G4C PLA2G4E PLA2R1 PLAC1 PLAUR PLCB1 PLCD4 PLCG2 PLCH1 PLCL1 PLCXD1 PLEKHA4 PLEKHA5 PLEKHA6 PLEKHA7 PLEKHG4B PLIN2 PLIN4 PLOD2 PLP2 PLTP PNMA2 PNMT PNPT1 PNRC1 POLE4 POLR1A POLR3A POSTN POU5F1 POU6F1 PPARGC1A PPFIA2 PPIB PPIF PPL PPP1R16A PPP1R7 PPP4R1 PRKAA1 PRKAA2 PRKAB2 PRKAR1A PRKCA PRKD1 PRKG1 PRKN PRLR PROKR1 PROM2 PROP1 PRR15 PRRT4 PRSS12 PRSS22 PRTG PSG5 PSMA3 PSMC2 PSMD11 PSMD3 PSMG2 PTAR1 PTGES PTK2B PTPN20 PTPN3 PTPN5 PTPRA PTPRD PUS1 PVALEF PXYLP1 PYCR1 PYGO1 QKI RAB11FIP1 RAB31 RAB5IF RABIF RACGAP1 RARG RASD1 RASGRP1 RASSF5 RASSF9 RBL2 RBM24 RBMS3 RCN2 RD3 REEP2 REPS2 RFFL RFX3 RGCC RGS17 RGS19 RGS3 RGS7BP RHOB RHOF RIGI RIMBP2 RIMOC1 RIPK4 RIPPLY3 RNF112 RNF150 RNF152 RNF223 RNF24 RNF43 ROS1 RP1L1 RPH3AL RPP25 RPS20 RPS26 RPS6KA2 RPS6KA6 RPS6KB1 RRP1 RRS1 RSAD2 RSF1 RUNX3 RYR3 S100A10 S100A11 S100A4 S100P S1PR1 SAA1 SACK1A SACS SAG SALL4 SAMD9 SASH1 SAT1 SATB1 SBK1 SC5D SCARA5 SCD SCD5 SCEL SCN11A SCN3A SCNN1A SCNN1G SCRG1 SCRN2 SCUBE2 SCUBE3 SDSL SEC13 SEC14L2 SEC23A SEC24D SECTM1 SEL1L SELENOP SELENOS SELL SEMA3B SEMA5A SEMA6A SERPINB1 SERPINF2 SESN2 SESN3 SETBP1 SFXN5 SGCD SGCZ SH3BP5L SHC1 SHH SHISA3 SHISAL1 SHROOM2 SIGLEC1 SIGLEC14 SIGLEC15 SIX2 SKIL SLAMF9 SLC13A3 SLC14A1 SLC15A1 SLC15A2 SLC15A3 SLC16A12 SLC16A2 SLC19A1 SLC1A3 SLC22A23 SLC25A22 SLC25A46 SLC26A8 SLC27A4 SLC2A12 SLC2A13 SLC2A14 SLC2A3 SLC30A2 SLC30A3 SLC33A1 SLC36A4 SLC37A1 SLC37A2 SLC38A11 SLC38A4 SLC39A6 SLC40A1 SLC41A2 SLC52A2 SLC52A3 SLC5A6 SLC61A1 SLC6A19 SLC6A3 SLC7A11 SLC7A5 SLC9A2 SLCO5A1 SLFN5 SLX9 SMAD9 SMOC1 SMUG1 SMURF2 SNAI2 SNAP23 SNCB SNRPF SNTB1 SNTG2 SOCS1 SORL1 SOX18 SOX7 SOX9 SP4 SPAG8 SPATA6 SPATS2 SPIN4 SPINK13 SPINK5 SPINK6 SPIRE1 SPOCK3 SPOPL SPR SPRED1 SPRY4 SPRYD4 SPTSSA SRD5A1 SRGN SRM SRPX SRXN1 SSBP1 ST3GAL4 ST6GAL2 ST6GALNAC1 ST6GALNAC2 STAC STARD4 STAT1 STAT4 STC1 STC2 STEAP1 STEAP4 STK31 STOM STON1 STON2 STOX2 STS STUM STX11 SUCLG2 SULF2 SULT1B1 SYNE1 SYT14 SYTL2 TAOK1 TAP1 TAS1R3 TBL1XR1 TBX20 TBX3 TCF7L2 TDO2 TEF TENT5A TESC TEX48 TFCP2L1 TFPI TGFA TGFB2 TGFBI TGS1 THBS1 THBS2 THEM6 THNSL2 THOC7 THRB THSD4 THSD7B THY1 TIGD3 TIPARP TIPE3 TKTL1 TLCD2 TLE1 TLR2 TLX2 TM4SF1 TM9SF3 TMCC2 TMED7 TMEFF2 TMEM123 TMEM132B TMEM135 TMEM139 TMEM178A TMEM200C TMEM37 TMEM40 TMEM41B TMEM63C TMEM92 TMF1 TMIGD3 TMPRSS15 TMPRSS2 TMSB4X TMT1B TMX4 TNFAIP3 TNFRSF11B TNFRSF21 TNFSF9 TOMM20 TONSL TOX2 TP53I11 TP53INP1 TP53INP2 TPD52L1 TRABD2B TRANK1 TRIB1 TRIB3 TRIM14 TRIM2 TRIM22 TRIM28 TRIM29 TRIM47 TRIM54 TRIM71 TRIOBP TRIQK TROAP TRPC1 TRPC4 TRPM2 TSFM TSPAN8 TSPEAR TSPYL5 TTC19 TTC22 TTC33 TTC7A TTC9 TTLL4 TUBA1B TUBA1C TUBA3D TUBA3E TUBA4A TUBB2A TXNDC16 TXNRD2 TYMP TYMS UAP1 UBA3 UBE2L6 UFSP1 UGT2B11 UGT2B28 UGT2B7 ULK2 UNC13B UNC5B UPP1 USH2A USP14 USP18 UTP6 UTS2 UTS2B VAMP2 VARS1 VCAN VCL VCP VDR VGF VGLL3 VLDLR VSIG10L VSIR VSTM5 WASHC3 WDR4 WIPF3 WIPI1 WNT10B WNT5B WNT7A WNT7B XDH YIPF2 YPEL2 ZBTB44 ZBTB6 ZC3H12B ZDBF2 ZDHHC20 ZDHHC9 ZFP28 ZFPM2 ZIK1 ZMAT1 ZMAT3 ZNF100 ZNF114 ZNF185 ZNF239 ZNF285 ZNF320 ZNF333 ZNF334 ZNF347 ZNF350 ZNF415 ZNF429 ZNF439 ZNF471 ZNF493 ZNF516 ZNF518A ZNF521 ZNF556 ZNF607 ZNF610 ZNF648 ZNF665 ZNF667 ZNF672 ZNF677 ZNF696 ZNF703 ZNF707 ZNF738 ZNF787 ZNF841 ZNF844 ZNF853 ZPR1 ZSCAN18 ZYG11A

Column: cd-24-1904_supplementary_tables_s1-s12_suppst1.xlsx-S7-Unnamed_1
Genes (1318): ABAT ABCA13 ABCA2 ABCA5 ABCB8 ABCC3 ABCC9 ABCF2 ABLIM1 ABLIM2 ABTB1 ABTB2 ACAP3 ACAT2 ACHE ACKR3 ACOD1 ACOX2 ACP7 ACSL1 ACSL3 ACTL8 ADAM10 ADAM11 ADAMTS5 ADAMTS8 ADAMTSL2 ADCY1 ADD2 ADGRE2 ADGRG2 ADGRL2 ADGRV1 ADM ADRM1 AEN AFF3 AFG3L2 AGPAT5 AGR2 AIF1L AIFM2 AIG1 AKR1B10 AKR1C1 AKR1C2 AKR1E2 AKT3 ALDH1A2 ALDH3A1 ALDH6A1 ALDOC ALG10B ALOXE3 AMN1 ANGPT1 ANGPTL2 ANGPTL4 ANKRD36C ANKRD44 ANO1 ANTXR1 ANXA1 ANXA10 ANXA3 AP3B2 APLF APOBEC3C APOBEC3G APOD APOL2 APP APPL1 AQP3 AR ARB2A ARC ARHGAP22 ARHGAP26 ARHGAP45 ARHGEF3 ARL6IP5 ARL9 ARMCX4 ARMH4 ARPC3 ARRDC3 ASB18 ASPHD2 ATAD3A ATAD3B ATF3 ATF5 ATG101 ATL1 ATOH8 ATP10A ATP11B ATP13A3 ATP1A1 ATP2A3 ATP2B4 ATP4A ATP5F1B ATP7A ATP8A1 ATP9A ATXN1 ATXN7 AURKAIP1 AXIN2 B3GALNT1 B3GALT5 B4GALNT1 B4GALT6 BAIAP2 BANP BBOF1 BCAS3 BCL6 BCL7A BCOR BCR BCS1L BEX4 BEX5 BGN BIK BNIP3L BOP1 BTG2 C11orf96 C1QL3 C1QTNF1 C1R C1orf116 C1orf21 C1orf35 C1orf54 C2orf72 C3orf70 C5AR2 C6orf132 C8orf33 CA12 CA4 CAB39 CABP7 CACNA2D3 CACNG6 CACNG7 CAD CADM2 CADPS2 CALB1 CALB2 CALCRL CALD1 CAMK2A CAMK2G CAMK2N1 CAPG CAPN12 CAPN8 CARD6 CASD1 CASR CAV1 CAV2 CAVIN2 CBLN2 CC2D1B CCBE1 CCDC122 CCDC146 CCDC148 CCDC50 CCDC80 CCL28 CCNG2 CD109 CD164 CD2AP CD300C CD55 CD70 CD9 CDC20 CDCA3 CDCA7L CDH12 CDK2 CDK20 CDK2AP1 CDK4 CDK5R1 CDKN1A CEBPA CEBPB CEBPD CENPC CENPO CEP76 CFDP1 CGNL1 CHAC1 CHCHD7 CHD7 CHMP2B CHN2 CHPF CIDEC CILP CITED1 CKB CKMT1B CLCN7 CLDN3 CLDND1 CLIC3 CLXN CMKLR2 CMTM7 CNN1 CNN3 CNTN5 CNTNAP2 COBL COBLL1 COL12A1 COL17A1 COL21A1 COL2A1 COL3A1 COL4A1 COL4A2 COL6A1 COL8A2 COMTD1 COPRS COXFA4L3 CPA4 CPD CPEB1 CPLANE1 CPTP CREBRF CRELD1 CRIP2 CRISPLD1 CRISPLD2 CRYAB CSF2 CSPG5 CSRP2 CTCFL CTDSPL2 CTNNA2 CTNND2 CTSB CTSF CTSW CTSZ CXADR CXCL12 CXCR4 CXXC4 CYB5R1 CYBRD1 CYC1 CYFIP2 CYP1B1 CYP20A1 CYP27B1 CYP4B1 CYREN DACH1 DACH2 DBI DCBLD1 DCN DDHD2 DDIT4 DDN DDO DDR1 DDX39A DDX54 DENND1B DENND2B DEPP1 DEPTOR DHCR24 DHCR7 DHX37 DHX40 DIO2 DIO3 DLC1 DLL1 DLL4 DLX2 DMBT1 DMD DNAH11 DNAH5 DNAJB9 DNAJC21 DNM3 DPEP1 DPY19L2 DPYSL3 DRAM1 DRC12 DSC2 DSC3 DSE DSP DTX4 DUOX1 DUS3L DUSP1 DUSP23 DYNLT3 DYRK3 EDA EDN1 EDN2 EDNRA EEIG2 EFNB1 EFNB2 EGR1 EIF4A2 EIF6 ELK1 ELMO1 ELMOD2 ELOVL2 ELOVL7 EMB EMG1 EMILIN2 EML5 EN2 ENOX1 EOGT EPAS1 EPB41L3 EPB41L4B EPGN EPHA10 EPHA4 EPHA5 EPHA7 EPHB2 EPHX1 EPSTI1 ERCC1 ERFE ERRFI1 ERVH48-1 ESPL1 ESRRG ESYT1 ESYT3 ETNK2 EXOSC4 EXPH5 EXT1 F12 F3 FABP3 FABP6 FADS1 FADS2 FAM107A FAM110B FAM110C FAM114A1 FAM117A FAM13C FAM181B FAM20A FAM20C FAM241B FAM8A1 FAR2 FBLN7 FBN1 FBXL16 FBXL17 FBXL20 FBXL7 FBXO2 FBXO21 FCGR2A FCGR2B FCGR2C FCMR FEZ2 FEZF1 FFAR4 FGD4 FGFBP1 FGFR1 FHDC1 FIBCD1 FKBP14 FKBP4 FKBP5 FLI1 FLRT3 FLT1 FLVCR2 FMNL1 FNDC3B FNDC5 FOS FOXL1 FOXO4 FPGT-TNNI3K FRAS1 FRK FRMD3 FRMD4A FRMD4B FTCDNL1 FYN FZD8 G0S2 G6PC1 GABRB3 GABRG2 GADD45A GALNT1 GALNT10 GALNT12 GALNT7 GARIN5A GASK1B GATA3 GATA6 GBX2 GDPD5 GEMIN4 GFPT2 GFUS GHR GIMAP2 GIMAP6 GJA3 GJB3 GKN2 GLA GLI3 GLIPR1 GLIS3 GMFG GNA13 GNA14 GNAO1 GNAZ GOLGA8N GOLGA8O GOLM2 GOLPH3 GPC6 GPER1 GPIHBP1 GPR153 GPR160 GPRC5C GPX3 GRAMD1C GRAMD2A GREB1 GRHL1 GRID2 GRID2IP GRIK2 GRPR H2BC4 H4C8 HBE1 HCAR1 HCN2 HECW1 HELZ2 HENMT1 HERC3 HERC6 HERPUD1 HES4 HGH1 HHEX HID1 HLF HLTF HMGCLL1 HMOX1 HOPX HOXC12 HOXC13 HP HPGD HPSE HR HRK HS3ST3B1 HS6ST3 HSD11B2 HSD17B13 HSPB1 HSPB8 HSPG2 HTR2B HTRA1 ID1 ID3 IDH1 IFI27 IFI35 IFI44 IFI6 IFIH1 IFIT1 IFIT2 IFIT3 IFITM3 IFT140 IFT80 IGF1 IGF1R IGF2BP1 IGFBP1 IGFBP4 IGFBP5 IGFBP6 IGFL1 IGSF10 IKBKE IL1B IL24 IL33 IL6 IMPA2 IMPDH1 INPP4B INSIG1 IQANK1 IRF7 IRS2 ISG15 ISM2 ITGA5 ITGB2 ITGB3 ITGB5 ITIH3 ITM2B ITPKA ITPR1 ITPRIP JADE2 JCAD JOSD2 JRK KAT2B KBTBD3 KCND2 KCNE3 KCNG1 KCNG3 KCNH2 KCNJ12 KCNJ2 KCNJ3 KCNN4 KCTD16 KDF1 KHK KIAA0319 KIF26A KIF26B KLF12 KLF15 KLF4 KLF7 KLHL21 KLHL24 KLHL28 KLHL29 KREMEN1 KRT18 KRT20 KRT5 KRT6A KRT75 KRT79 KRT8 KRTAP3-1 KYNU L3MBTL4 LAD1 LAMC2 LARGE1 LARGE2 LARP6 LCN2 LCP1 LDB3 LDLRAD4 LEPR LGR5 LIG3 LIMCH1 LIN7A LIN7C LINGO2 LMBRD1 LMBRD2 LMO2 LMTK1 LONRF2 LOX LPAR5 LPP LRATD2 LRIG1 LRMDA LRRC20 LRRC63 LTBP2 LUM LUZP2 LY6K LYN LYVE1 MAB21L3 MAGEA3 MAGEA6 MAGED2 MANEA MAOA MAP7 MAP7D2 MAPKAPK2 MARCHF4 MARCHF6 MARCKS MCMDC2 MCOLN3 MCRS1 MEGF9 MELTF METTL1 METTL13 MFSD2A MGAT4A MGAT5 MIB1 MICAL2 MIP MIPOL1 MITF MKRN3 MLKL MMAB MME MMP15 MMP17 MOGAT2 MOSPD2 MOXD1 MRM3 MRPL41 MRPL55 MRPS33 MSI2 MSMO1 MSMP MT1F MT1M MT1X MT2A MTERF4 MUC12 MUC15 MUC3A MUC5B MVK MX1 MX2 MXI1 MYL4 MYL6 MYO10 MYO15B MYO1D MYO6 MYOT MYPN N4BP2L1 NAALADL2 NAB1 NCAM2 NDC80 NDFIP1 NDRG2 NDST3 NDUFB2 NECAB1 NEDD4 NEFL NEK5 NETO1 NFATC2 NFE2L1 NFKBIA NGF NIBAN2 NICOL1 NIM1K NIPBL NIPSNAP3A NLGN1 NLGN4X NMI NNMT NOBOX NOC4L NOL4 NOL6 NOP2 NOS2 NPNT NPR3 NPTN NPTX1 NPY2R NR1D2 NRG4 NRK NRXN1 NRXN3 NSDHL NT5DC3 NT5E NUPR1 NXPH3 NYNRIN OAS1 OAS2 OAS3 OASL OLAH OLFML3 OPLAH OR51B4 OR51B5 OR8G3 ORAI1 ORM2 OSBPL10 OSBPL1A OSCAR OSGIN1 OTULINL OXTR P2RY1 P3H2 P4HA3 PACSIN1 PADI1 PAK3 PANX2 PAQR5 PARD3B PARM1 PARP10 PARP8 PARP9 PAX6 PCBD1 PCDH15 PCDH17 PCDH19 PCDH7 PCDH9 PCDHA4 PCDHB11 PCDHB12 PCDHB14 PCDHB3 PCDHGA5 PCDHGB2 PCMTD1 PCSK1N PCYT2 PDE10A PDE1A PDE5A PDE6A PDE9A PDF PDGFB PDGFRA PDK3 PDLIM4 PDLIM7 PDZD2 PDZD8 PER3 PGAM5 PGAP1 PGGT1B PGM2L1 PHLDA3 PI3 PIANP PID1 PIK3C2B PIR PITPNM3 PITX1 PJA2 PKIB PKP3 PLA2G4A PLA2G4C PLA2G4E PLA2R1 PLAC1 PLAUR PLCB1 PLCD4 PLCG2 PLCH1 PLCL1 PLCXD1 PLEKHA4 PLEKHA5 PLEKHA6 PLEKHA7 PLEKHG4B PLIN2 PLIN4 PLOD2 PLP2 PLTP PNMA2 PNMT PNPT1 PNRC1 POLE4 POLR1A POLR3A POSTN POU5F1 POU6F1 PPARGC1A PPFIA2 PPIB PPIF PPL PPP1R16A PPP1R7 PPP4R1 PRKAA1 PRKAA2 PRKAB2 PRKAR1A PRKCA PRKD1 PRKG1 PRKN PRLR PROKR1 PROM2 PROP1 PRR15 PRRT4 PRSS12 PRSS22 PRTG PSG5 PSMA3 PSMC2 PSMD11 PSMD3 PSMG2 PTAR1 PTGES PTK2B PTPN20 PTPN3 PTPN5 PTPRA PTPRD PUS1 PVALEF PXYLP1 PYCR1 PYGO1 QKI RAB11FIP1 RAB31 RAB5IF RABIF RACGAP1 RARG RASD1 RASGRP1 RASSF5 RASSF9 RBL2 RBM24 RBMS3 RCN2 RD3 REEP2 REPS2 RFFL RFX3 RGCC RGS17 RGS19 RGS3 RGS7BP RHOB RHOF RIGI RIMBP2 RIMOC1 RIPK4 RIPPLY3 RNF112 RNF150 RNF152 RNF223 RNF24 RNF43 ROS1 RP1L1 RPH3AL RPP25 RPS20 RPS26 RPS6KA2 RPS6KA6 RPS6KB1 RRP1 RRS1 RSAD2 RSF1 RUNX3 RYR3 S100A10 S100A11 S100A4 S100P S1PR1 SAA1 SACK1A SACS SAG SALL4 SAMD9 SASH1 SAT1 SATB1 SBK1 SC5D SCARA5 SCD SCD5 SCEL SCN11A SCN3A SCNN1A SCNN1G SCRG1 SCRN2 SCUBE2 SCUBE3 SDSL SEC13 SEC14L2 SEC23A SEC24D SECTM1 SEL1L SELENOP SELENOS SELL SEMA3B SEMA5A SEMA6A SERPINB1 SERPINF2 SESN2 SESN3 SETBP1 SFXN5 SGCD SGCZ SH3BP5L SHC1 SHH SHISA3 SHISAL1 SHROOM2 SIGLEC1 SIGLEC14 SIGLEC15 SIX2 SKIL SLAMF9 SLC13A3 SLC14A1 SLC15A1 SLC15A2 SLC15A3 SLC16A12 SLC16A2 SLC19A1 SLC1A3 SLC22A23 SLC25A22 SLC25A46 SLC26A8 SLC27A4 SLC2A12 SLC2A13 SLC2A14 SLC2A3 SLC30A2 SLC30A3 SLC33A1 SLC36A4 SLC37A1 SLC37A2 SLC38A11 SLC38A4 SLC39A6 SLC40A1 SLC41A2 SLC52A2 SLC52A3 SLC5A6 SLC61A1 SLC6A19 SLC6A3 SLC7A11 SLC7A5 SLC9A2 SLCO5A1 SLFN5 SLX9 SMAD9 SMOC1 SMUG1 SMURF2 SNAI2 SNAP23 SNCB SNRPF SNTB1 SNTG2 SOCS1 SORL1 SOX18 SOX7 SOX9 SP4 SPAG8 SPATA6 SPATS2 SPIN4 SPINK13 SPINK5 SPINK6 SPIRE1 SPOCK3 SPOPL SPR SPRED1 SPRY4 SPRYD4 SPTSSA SRD5A1 SRGN SRM SRPX SRXN1 SSBP1 ST3GAL4 ST6GAL2 ST6GALNAC1 ST6GALNAC2 STAC STARD4 STAT1 STAT4 STC1 STC2 STEAP1 STEAP4 STK31 STOM STON1 STON2 STOX2 STS STUM STX11 SUCLG2 SULF2 SULT1B1 SYNE1 SYT14 SYTL2 TAOK1 TAP1 TAS1R3 TBL1XR1 TBX20 TBX3 TCF7L2 TDO2 TEF TENT5A TESC TEX48 TFCP2L1 TFPI TGFA TGFB2 TGFBI TGS1 THBS1 THBS2 THEM6 THNSL2 THOC7 THRB THSD4 THSD7B THY1 TIGD3 TIPARP TIPE3 TKTL1 TLCD2 TLE1 TLR2 TLX2 TM4SF1 TM9SF3 TMCC2 TMED7 TMEFF2 TMEM123 TMEM132B TMEM135 TMEM139 TMEM178A TMEM200C TMEM37 TMEM40 TMEM41B TMEM63C TMEM92 TMF1 TMIGD3 TMPRSS15 TMPRSS2 TMSB4X TMT1B TMX4 TNFAIP3 TNFRSF11B TNFRSF21 TNFSF9 TOMM20 TONSL TOX2 TP53I11 TP53INP1 TP53INP2 TPD52L1 TRABD2B TRANK1 TRIB1 TRIB3 TRIM14 TRIM2 TRIM22 TRIM28 TRIM29 TRIM47 TRIM54 TRIM71 TRIOBP TRIQK TROAP TRPC1 TRPC4 TRPM2 TSFM TSPAN8 TSPEAR TSPYL5 TTC19 TTC22 TTC33 TTC7A TTC9 TTLL4 TUBA1B TUBA1C TUBA3D TUBA3E TUBA4A TUBB2A TXNDC16 TXNRD2 TYMP TYMS UAP1 UBA3 UBE2L6 UFSP1 UGT2B11 UGT2B28 UGT2B7 ULK2 UNC13B UNC5B UPP1 USH2A USP14 USP18 UTP6 UTS2 UTS2B VAMP2 VARS1 VCAN VCL VCP VDR VGF VGLL3 VLDLR VSIG10L VSIR VSTM5 WASHC3 WDR4 WIPF3 WIPI1 WNT10B WNT5B WNT7A WNT7B XDH YIPF2 YPEL2 ZBTB44 ZBTB6 ZC3H12B ZDBF2 ZDHHC20 ZDHHC9 ZFP28 ZFPM2 ZIK1 ZMAT1 ZMAT3 ZNF100 ZNF114 ZNF185 ZNF239 ZNF285 ZNF320 ZNF333 ZNF334 ZNF347 ZNF350 ZNF415 ZNF429 ZNF439 ZNF471 ZNF493 ZNF516 ZNF518A ZNF521 ZNF556 ZNF607 ZNF610 ZNF648 ZNF665 ZNF667 ZNF672 ZNF677 ZNF696 ZNF703 ZNF707 ZNF738 ZNF787 ZNF841 ZNF844 ZNF853 ZPR1 ZSCAN18 ZYG11A
